Paper: PMC5536972
Source: Rummagene, which extracts columns of genes from supplementary tables. Genes are given as human symbols even where the study used another organism, and not in the table's order.

Column: v1.xml-Table_1-Patient
Genes (11): GPANK1, C2, C6orf47, MSH5, C3, CLIC1, WHR1, C4A, BAG6, PPT2, PRB3
